Paper: PMC13597589
Gene lists read by software from the paper's tables and supplementary files (Rummagene). Names were converted to human gene symbols, whatever the organism studied; row order is not kept.

Column: 737_2026_1759_MOESM2_ESM.xlsx-Supplementary_Table_4-Protein-coding_gene_list_and_functional_enrichment_for_the_overall_reproductive_timing_Common_Factor
Genes (88): LAMB2 IQCF2 PCDHGB4 MST1 TRAIP MAD1L1 FOXP2 PCDHGC4 PCDHGA7 CELF4 CDHR4 PCDHGA10 PCDHGA11 PCDHGC3 SORCS3 MAML3 DCC SHISA5 C17orf58 GPX1 NDUFAF3 PCDHGB2 MON1A RBM6 PCDHGC5 QRICH1 VRK2 KPNA2 APEH NICN1 DIAPH1 PCDHGB6 IQCF5 PCDHGB1 SEMA6D ARIH2 PCDHGA12 PCDHGA2 SLC25A20 CELSR3 IMPDH2 MST1R FANCL DAG1 AMT PCDHGB3 WDR6 PCDHGA5 IQCF3 PCDHGA9 RNF123 INKA1 PCDHGA3 PFKFB4 HDAC3 RHOA IHO1 USP19 C3orf62 FES QARS1 HYAL3 CIMIP7 FURIN DALRD3 ESR1 PCDHGA8 PCDHGA1 NCKIPSD CCDC71 IP6K1 PCDHGA6 UBA7 CAMKV PCDHGA4 USP4 KLHDC8B BPTF AMIGO3 GMPPB PCDHGB7 PRKAR2A TCTA RBM5 BSN P4HTM SEMA3F IP6K2

Column: 737_2026_1759_MOESM2_ESM.xlsx-Supplementary_Table_4-Unnamed_2; 737_2026_1759_MOESM2_ESM.xlsx-Supplementary_Table_4-Unnamed_3
Genes (87): IQCF2 PCDHGA8 LAMB2 APEH C3orf62 SEMA3F IHO1 CELSR3 GPX1 PCDHGA4 P4HTM PCDHGC5 PCDHGB4 BSN GMPPB SLC25A20 PCDHGA3 PCDHGA12 NICN1 DIAPH1 MON1A PCDHGB1 RBM6 CDHR4 HDAC3 PCDHGA1 IP6K2 SEMA6D PCDHGB2 PCDHGA9 CCDC71 PCDHGB3 DAG1 TCTA NDUFAF3 SHISA5 INKA1 MST1R ARIH2 PCDHGC3 MST1 PFKFB4 FES IMPDH2 PCDHGA2 MAD1L1 QRICH1 HYAL3 CIMIP7 PCDHGA5 VRK2 DALRD3 WDR6 FOXP2 IQCF3 ESR1 UBA7 DCC C17orf58 MAML3 KPNA2 BPTF RBM5 PCDHGB6 NCKIPSD SORCS3 FURIN IP6K1 CELF4 PCDHGA10 TRAIP FANCL IQCF5 KLHDC8B PCDHGA6 CAMKV AMIGO3 USP19 PCDHGA11 AMT PCDHGB7 PCDHGC4 PRKAR2A USP4 RNF123 RHOA PCDHGA7
